Source: Rummagene, which extracts columns of genes from supplementary tables. Genes are given as human symbols even where the study used another organism, and not in the table's order.

Genes (977): ABAT, ABCB8, ABCC11, ABCC5, ABCG5, ABHD2, ABLIM1, ACAD11, ACOT9, ACSL1, ACVR1, ACVRL1, ADAM22, ADAR, ADD1, ADGRE2, ADRA2A, AFF2, AGO1, AGO4, AGPAT1, AGPS, AHCYL2, AIG1, AKAP19, ALS2CL, ANK1, ANKRD27, ANKRD36, ANKRD36B, ANKS1B, ANO5, ANXA4, AP1AR, AP4M1, APBB2, APMAP, AQP1, AR, ARAP2, ARF1, ARFIP2, ARHGAP19, ARHGAP29, ARHGAP32, ARHGEF2, ARID2, ARK2N, ARL17A, ARL17B, ARL4C, ARPIN, ASDURF, ASPH, ASTN2, ATAD1, ATE1, ATF2, ATG12, ATL2, ATP11A, ATP13A3, ATP2B2, ATP6V0B, AUNIP, AVPR1B, AZIN1, BAZ2A, BBIP1, BBX, BCDIN3D, BCL6, BDP1, BEND4, BEND6, BOLL, BRD2, BSDC1, BTBD1, BTN2A1, C10orf53, C19orf12, C1QTNF7, C1orf122, C1orf198, C1orf21, C20orf202, C3orf70, C6orf89, C8orf58, CACNA1E, CACNB2, CACNG8, CALCA, CALM3, CALN1, CAMK2D, CAMK4, CAPN14, CAPRIN1, CAPZA2, CAST, CASTOR2, CBX5, CCDC102B, CCDC25, CCDC28A, CCDC47, CCDC62, CCDC71L, CCL8, CCN4, CCNDBP1, CCNYL1, CCPG1, CCSER1, CCSER2, CCZ1, CD209, CD276, CD300LG, CD34, CD44, CD59, CD84, CDCA7L, CDH4, CDH7, CDH8, CDHR3, CDIN1, CDIPT, CDK6, CDKL2, CDKL4, CDKN2A, CDPF1, CDYL, CEACAM7, CELF1, CELF2, CELF6, CEP19, CEP41, CERK, CFAP44, CHD2, CHIC1, CHIC2, CHMP4B, CHRDL1, CHRM1, CHRM3, CHST11, CHTF8, CILK1, CINP, CIRBP, CISH, CLDN11, CLDN18, CLNK, CLPB, CLRN1, CLSTN1, CMTM4, CNOT2, CNOT6L, CNP, CNPPD1, CNTN2, COL4A1, COL4A4, COL8A2, COLQ, COMMD5, COQ9, CPD, CPEB2, CPEB3, CPED1, CRCP, CREB1, CREB5, CRIPT, CRIPTO, CRYGN, CSF1, CSRP1, CSTF2T, CTBP2, CTC1, CTDSPL2, CTHRC1, CTR9, CTSZ, CUL4A, CUX2, CXorf38, CYB561D1, CYP4Z1, CYP8B1, CYRIB, CYTIP, DCAF10, DCAF4L1, DCAF4L2, DCAF5, DCBLD2, DCLRE1C, DCN, DCP1A, DCPS, DCUN1D1, DCUN1D2, DCUN1D4, DCX, DDR2, DDX42, DDX6, DEFB132, DEPDC5, DGCR8, DGKB, DIDO1, DIP2C, DKK3, DLEU7, DLG2, DLST, DNAI4, DNM1, DOCK4, DOP1A, DPEP2NB, DPF3, DPY19L4, DPYD, DPYS, DR1, DRAM1, DTX3L, DUOX2, DUT, DYDC2, DYNC1LI1, ECHS1, EFCAB11, EFCAB14, EGFLAM, EGLN3, EGR3, EIF2S2, ELAPOR1, ELF1, ELF5, ELMO1, ELOA, ELP3, EMB, EMC2, EMID1, EMSY, ENAH, ENKUR, ENPP1, EOMES, EPB41, EPB41L1, EPB41L2, EPC2, EPHA2, EPHB2, EPHB3, EPM2A, EPS15, EPS15L1, EPSTI1, ERLIN2, ERMN, ERP29, ERP44, ESR1, ESS2, ETV1, ETV6, EXD1, EXPH5, EYA4, FAAP100, FAAP20, FAF2, FAM120AOS, FAM163A, FAM168B, FAM184B, FAM216B, FAM219B, FAM227A, FAM78B, FBXO30, FBXO45, FBXO9, FGF14, FGL2, FIZ1, FKBP6, FKBP7, FLT1, FMN1, FMNL3, FNDC9, FOXJ3, FRMD3, FRMPD3, FRMPD4, FRRS1L, FUT9, FZD4, GALNT1, GARRE1, GAS1, GASK1A, GATA6, GATD3, GCAT, GCLM, GDE1, GEN1, GFRA1, GFRA2, GIMAP6, GLCE, GLOD5, GMPPB, GNB4, GOLGA3, GOLGA8H, GOLGA8J, GOLGA8O, GOLGA8R, GOLT1B, GPD2, GPR12, GPRIN2, GRAMD2B, GREM1, GRIA3, GRM4, GRM7, GRTP1, GVQW3, GYPA, H3-3B, HACD2, HACD4, HAT1, HAUS2, HDAC4, HEPACAM2, HEYL, HHAT, HIVEP3, HLX, HMGN4, HNF1B, HNRNPC, HOXA1, HOXA3, HPSE2, HS6ST1, HSDL1, HSF2BP, HTR1B, HTR1F, HTR2C, HUNK, IFNL1, IFT70A, IGF2BP1, IGF2BP3, IGSF3, IL24, IL27RA, ILDR2, INPP5E, INSM2, INSYN1, IPCEF1, IRF2BP2, IRGQ, ISCU, ISM2, ITGA4, ITGA6, ITGB6, ITPKC, JADE1, JCAD, JRK, KANK4, KANSL1L, KATNA1, KATNAL1, KATNBL1, KBTBD12, KCNA1, KCNA2, KCNA6, KCNH1, KCNJ12, KCNJ16, KCNK10, KCNMA1, KCNS1, KDM4C, KIAA1755, KIF3B, KIRREL1, KITLG, KLF2, KLF9, KLHDC1, KLHL2, KLHL24, KLHL28, KLLN, KMT2A, KPNA4, KPNA6, KRAS, KRT20, KRT35, KRT9, LAMB4, LAMC2, LAMP2, LCLAT1, LEP, LEPROT, LGALS8, LIFR, LIMA1, LIMD1, LIMD2, LNP1, LONP2, LOXHD1, LPGAT1, LPIN2, LPL, LRAT, LRATD2, LRFN4, LRP8, LRPAP1, LSAMP, LSM8, LURAP1L, LYLDT1, LYPD1, LYPLA1, LYRM7, LYSMD1, LYSMD3, MACF1, MAF, MAFG, MAGI3, MAL2, MALT1, MANBA, MAP2K3, MAP2K4, MAPK10, MAPK1IP1L, MBP, MEAF6, MEF2C, MEIKIN, MEX3A, MFSD1, MFSD2A, MICAL2, MLEC, MLLT1, MLXIP, MME, MMP12, MMP16, MOSMO, MPEG1, MPRIP, MPZL1, MRPL19, MRRF, MS4A2, MS4A7, MSI2, MSRB3, MTCL2, MTHFS, MTIF2, MTPN, MTR, MTX3, MXRA7, MXRA8, MYCL, MYH7B, MYO5B, MYT1L, NAA15, NAALADL2, NALF2, NANOGP8, NCKAP5, NCOA3, NDRG4, NDST1, NEDD1, NEK9, NEUROG2, NEXMIF, NFIA, NFS1, NHLRC3, NIPAL3, NKX3-1, NOL4, NPTX1, NPY2R, NR1H3, NR1H4, NR2C2, NR3C1, NREP, NRIP2, NRM, NSD2, NSD3, NSRP1, NT5C3A, NT5DC4, NTAQ1, NUAK2, NUDT10, NUDT4, NUDT4B, NUDT6, NUTF2, NXPE1, NXT1, OLA1, OLR1, OPA1, OPA3, OPN5, OR13A1, OR6N1, OR7D2, ORAI2, ORC4, OSTM1, OTUD7A, OTX1, OXNAD1, PAFAH1B2, PAFAH2, PAIP2, PANK2, PANX1, PAPOLA, PAQR6, PARM1, PARN, PARPBP, PARS2, PBRM1, PBX1, PCARE, PCBD2, PCBP3, PCDH11X, PCDH19, PCDHA9, PCNP, PDCD4, PDGFD, PDHB, PDIK1L, PDLIM3, PDS5A, PDZD8, PEA15, PGF, PGM1, PHC1, PHF20, PIAS2, PIM1, PITX2, PLAGL1, PLCB4, PLCH1, PLCXD3, PLEKHB2, PLGLB1, PLGLB2, PLXDC1, PM20D2, PMS2, PNKD, POFUT2, POGLUT1, POGLUT3, POLM, POLR3G, POTEM, PPFIA2, PPIL6, PPP1R3E, PPP4R3B, PPP6R2, PPP6R3, PREPL, PREX2, PRICKLE1, PRIMA1, PRKAG3, PRNP, PROM2, PRR14L, PRR3, PRR9, PRRC2B, PRRG1, PRRX1, PRSS16, PSEN2, PSMD2, PTCHD1, PTDSS2, PTGDR, PTGFR, PTGS1, PTK6, PURB, PWWP2A, PXN, PYGO1, QKI, QSER1, QSOX2, RAB27B, RAB30, RAB3IP, RAB5B, RAB6B, RAB8B, RAD51D, RAD52, RAG1, RALB, RALGAPB, RAP1GAP2, RAPGEFL1, RAPH1, RASGRF1, RASSF2, RASSF5, RASSF6, RASSF8, RBCK1, RBFOX1, RBFOX2, RBM18, RBMS2, RBPJ, RCAN3, RCC2, RECQL5, REEP1, RFC3, RFNG, RGPD1, RGS18, RGS5, RGS6, RGS8, RHBDD1, RIF1, RIMS1, RIMS4, RIOK3, RNF130, RNF135, RNF141, RNF216, RNF220, RNF24, RNF4, RNF41, RPS24, RPS6KC1, RRBP1, RSAD2, RSPO2, RTF1, RTL10, RUBCNL, RUNX1, RUNX2, RXRB, RYBP, S100A14, S100PBP, SANBR, SBNO1, SCN8A, SCRN1, SDHAF1, SEC24A, SEC62, SENP5, SEPHS2, SERPINA1, SESN1, SGCD, SGCZ, SGK1, SGPL1, SHANK2, SHISA6, SHROOM4, SIRPA, SIRPB1, SIRPB2, SKIL, SLC12A6, SLC15A2, SLC18A2, SLC19A3, SLC1A1, SLC1A3, SLC1A4, SLC24A1, SLC25A12, SLC25A14, SLC25A30, SLC25A44, SLC26A2, SLC2A6, SLC30A3, SLC30A5, SLC30A8, SLC35D1, SLC36A1, SLC38A1, SLC45A3, SLC46A1, SLC49A4, SLC4A7, SLC6A11, SLC75A1, SLC7A14, SLC7A2, SLC7A6, SMAD4, SMIM10L2B, SMIM12, SMIM13, SMIM2, SMPD3, SMUG1, SMYD4, SNTB2, SNTG1, SNX13, SNX19, SNX20, SOX14, SOX5, SP1, SPATA6L, SPEG, SPIB, SPOUT1, SPRR1A, SPRYD4, SRBD1, SRL, SRP14, SRSF6, SRSF8, SRXN1, SS18, SSBP3, ST20-MTHFS, ST3GAL1, ST6GAL2, ST8SIA3, STAT1, STAT3, STAT6, STC2, STEAP2, STIL, STK36, STMN3, STRN, STX11, STX2, SUCO, SUGCT, SULF1, SUSD4, SV2A, SV2B, SV2C, SWSAP1, SYN3, SYNC, SYNCRIP, SYNGAP1, SYNJ2BP, SYNPO, TADA3, TAGLN, TANC2, TBC1D22A, TBC1D24, TBL1X, TBPL1, TBXA2R, TC2N, TCEANC2, TCF3, TCF4, TEP1, TERT, TFEC, TGFA, THBS1, THEM4, TIGIT, TK2, TKTL2, TLCD3A, TMED3, TMEM167B, TMEM179B, TMEM204, TMEM209, TMEM218, TMEM242, TMEM265, TMEM50B, TMEM71, TMOD1, TNFRSF10B, TNFSF14, TNFSF4, TNFSF8, TNRC6B, TNS3, TOMM20, TOMM6, TPCN2, TPM1, TRAPPC8, TRDMT1, TRDN, TRERF1, TRH, TRIM38, TRIM5, TRIM66, TRIP12, TRMT13, TRNP1, TRPV3, TSLIG3A, TSPAN5, TTC14, TTC19, TTC34, TTLL5, TWNK, UAP1, UBE2G1, UBE2H, UBE2K, UBE2QL1, UBE3A, UBFD1, UBQLNL, UBXN7, UGT3A1, UGT8, ULBP3, UNC13A, UPRT, USP13, USP22, USP31, USP45, USP9Y, UTS2B, VAMP7, VAPB, VBP1, VEGFA, VPS26A, WBP11, WBP1L, WDR1, WDR3, WDR31, WDR72, WWP2, WWTR1, XCR1, XKR4, XRCC4, YAE1, YAF2, YIPF2, YIPF4, YWHAE, ZBED1, ZBED2, ZBED4, ZBTB20, ZBTB21, ZBTB24, ZBTB34, ZC3HC1, ZC4H2, ZDHHC20, ZDHHC22, ZDHHC3, ZFHX4, ZFP36L2, ZFP82, ZFYVE26, ZHX3, ZMAT3, ZNF12, ZNF180, ZNF233, ZNF25, ZNF280C, ZNF322, ZNF346, ZNF354A, ZNF454, ZNF496, ZNF502, ZNF514, ZNF572, ZNF587B, ZNF593, ZNF597, ZNF623, ZNF641, ZNF667, ZNF699, ZNF701, ZNF704, ZNF727, ZNF765, ZNF782, ZNF844, ZNF85, ZNRF3, ZSCAN26
Column: iovs-62-7-24_s002.xlsx-miR-30-genesymbol
Caption: suggested 7129 genes with potential binding sites in their mRNA for these seven miRNAs (**Supplemental File 2**)  Supplement 2

Genes (1904): A2ML1, AARD, ABCA2, ABCB5, ABCB8, ABCD3, ABCG1, ABHD10, ABHD18, ABHD2, ABL2, ABLIM1, ABLIM2, ABR, ACBD5, ACER2, ACOT13, ACOT9, ACOX1, ACP1, ACSS1, ACTR1B, ACTR3B, ACTR8, ADAM22, ADAM23, ADAM28, ADAM7, ADAMTS15, ADAMTS2, ADAMTS6, ADCY6, ADCY9, ADGRF1, ADGRG6, ADH4, ADIPOR2, ADRA1A, AFAP1L1, AFG2A, AGO1, AGO2, AGPAT3, AHCYL1, AHCYL2, AHI1, AIF1L, AK2, AK5, AKAP12, AKAP5, AKAP8, AKT1, AKT3, ALDH4A1, ALG11, ALKBH1, AMACR, AMD1, AMER1, AMIGO1, AMOTL1, AMZ1, ANAPC15, ANAPC16, ANGPTL2, ANGPTL7, ANGPTL8, ANKRD28, ANKRD34C, ANKRD46, ANKS6, ANO10, ANO6, ANTXR1, AP2A2, AP3M1, AP3S1, APC2, APPBP2, AQP3, ARB2A, ARHGAP26, ARHGAP28, ARHGAP44, ARHGEF3, ARHGEF37, ARHGEF38, ARHGEF7, ARID1A, ARID4A, ARID5B, ARIH2, ARL11, ARL14EP, ARL14EPL, ARL16, ARL2BP, ARL3, ARL5A, ARL8B, ARMC3, ARMC7, ARNT2, ARPC4-TTLL3, ARPIN, ARRB1, ARSA, ARSB, ASB10, ASB11, ASB15, ASB6, ASB7, ASIC1, ATAT1, ATF6, ATF7IP, ATF7IP2, ATG10, ATG12, ATG13, ATG16L1, ATG4A, ATP11B, ATP11C, ATP12A, ATP13A3, ATP1A2, ATP2A2, ATP5MF-PTCD1, ATP5MG, ATP5PB, ATP6V1A, ATXN3, ATXN7L1, AUNIP, AURKA, B3GALT1, B3GNT9, B4GALT7, BAALC, BAAT, BACH2, BAHD1, BAIAP2L1, BCAT1, BCL11B, BCL2L11, BCL2L14, BCL2L2, BCL2L2-PABPN1, BDP1, BFAR, BHLHE40, BIK, BIN3, BLOC1S3, BMAL2, BMERB1, BMP10, BMPR1A, BMPR2, BNC1, BNC2, BNIP2, BOD1, BORCS8, BRCC3, BRD3, BRD8, BRK1, BRWD1, BTBD3, BTF3L4, C14orf119, C14orf132, C17orf107, C18orf32, C1GALT1, C1QTNF2, C1orf210, C21orf91, C2orf68, C3AR1, C3orf22, C3orf52, C5orf15, C5orf52, C5orf63, C6, C6orf120, C6orf89, C7orf33, C8orf44-SGK3, C9orf72, CA12, CAB39L, CABP4, CABYR, CACHD1, CACNA1C, CACNB4, CACNG8, CADM3, CALCRL, CALD1, CALHM3, CALHM5, CALM3, CAMK1D, CAMK2N1, CAMKK2, CAPN1, CAPN13, CAPN8, CAPZA2, CARD8, CASK, CASQ2, CAST, CAV2, CBX3, CBX5, CBY1, CCDC121, CCDC122, CCDC125, CCDC134, CCDC144A, CCDC150, CCDC160, CCDC25, CCDC50, CCDC71, CCDC89, CCDC90B, CCDC93, CCL8, CCN4, CCNDBP1, CCNJL, CCNT1, CCNY, CCSAP, CD1D, CD247, CD28, CD300E, CD38, CD4, CD44, CD46, CD59, CD79A, CD96, CD99L2, CDAN1, CDC20B, CDC42, CDCA4, CDCP1, CDCP2, CDH11, CDH19, CDHR1, CDK15, CDK19, CDK20, CDON, CDRT4, CDS2, CEBPE, CEBPG, CELF1, CELF4, CENPP, CEP126, CEP135, CEP152, CEP19, CEP70, CES2, CFAP263, CFAP410, CFAP44, CFAP90, CGGBP1, CHAF1A, CHL1, CHLSN, CHM, CHMP4B, CHRNA4, CHST10, CHST11, CHST2, CHST6, CHTF8, CIAPIN1, CIDEB, CIP2A, CIRBP, CLCF1, CLDN1, CLDN14, CLDN18, CLDN19, CLDN2, CLEC12B, CLEC16A, CLEC4D, CLHC1, CLIC5, CLMN, CLMP, CLN8, CLNK, CLOCK, CLSPN, CMTM7, CNDP2, CNIH4, CNN1, CNNM3, CNOT10, CNOT2, CNOT6L, CNTLN, CNTNAP2, COCH, COL4A6, COLEC12, COLGALT2, COMMD2, COMMD5, COMMD9, COPS9, COQ10A, CORO2B, COX18, CPD, CPEB4, CPLX2, CPLX3, CPM, CPSF4, CPT1C, CPT2, CPTP, CRADD, CRBN, CREB1, CRELD1, CRIM1, CRISP3, CRISPLD1, CRPPA, CRTAC1, CRYBA4, CSAD, CSNK1D, CSNK1E, CSNK1G3, CSRNP3, CT55, CTCF, CTCFL, CTDP1, CTDSP1, CTSB, CTTNBP2NL, CTU2, CUBN, CUL4B, CXCL14, CXCL17, CXCR2, CYB561A3, CYB5R3, CYLD, CYP20A1, CYP7B1, CYP8B1, DAG1, DAOA, DBNDD1, DCAF4, DCAF5, DCLK1, DCLK3, DCLRE1C, DCN, DCP1A, DCTN5, DCTPP1, DCUN1D1, DCX, DDX3X, DDX56, DEFB134, DEK, DENND1A, DENND2A, DENND5B, DENR, DEPDC1, DGKB, DGKH, DGKK, DHDDS, DHFR, DHRS4L2, DHX33, DHX57, DIO2, DIPK2B, DISC1, DKK2, DKK3, DLEU7, DLG1, DLX3, DMC1, DNAAF9, DNAJB2, DNAJC22, DNAJC30, DNAL1, DNMT3B, DOCK10, DOCK7, DPP10, DPP8, DPYSL4, DRC9, DSC1, DSC3, DTD1, DTNA, DTWD2, DUOXA1, DUSP19, DUSP4, DUSP5, DUXA, DYRK1A, E2F2, ECE1, EDARADD, EFCAB11, EFNA5, EGFLAM, EIF1AD, EIF2A, EIF2S2, EIF4B, EIF4E, EIF4H, EIF5AL1, ELF2, ELOVL2, EMC4, EMC8, EML6, ENAM, ENC1, ENTPD1, ENTPD4, EPB41, EPB41L1, EPHA10, EPHA7, EPM2A, EPPIN-WFDC6, EPS15, ERAP1, ERAP2, ERBB2, ERBB4, ERBIN, ERC1, ERC2, ERCC8, ERG, ERLIN1, ESPN, ESR1, ESRP2, ESYT2, ETV6, F11R, F2R, FAAH2, FAAP100, FAAP20, FAHD2A, FAM107B, FAM110B, FAM117B, FAM133B, FAM13B, FAM174B, FAM186A, FAM199X, FAM216B, FAM217B, FAM219B, FAM220A, FAM227A, FAM234A, FAM43B, FAM53C, FAM76A, FAR2, FASTKD2, FBXO21, FBXO27, FBXO32, FBXO36, FBXO40, FBXO45, FCF1, FCMR, FCN1, FCSK, FECH, FERMT3, FFAR4, FGB, FGF3, FHDC1, FHIP2A, FHIT, FHL3, FHL5, FIGNL1, FKBP14, FKBP4, FKBP5, FKRP, FLI1, FLRT2, FLT1, FMN1, FMNL3, FMOD, FNDC10, FOSB, FOSL1, FOXC1, FOXK2, FOXO3, FOXP1, FOXRED2, FRK, FRMD4B, FRMPD4, FRZB, FSTL5, FYB1, FZD4, FZD5, FZR1, G0S2, G2E3, GAB3, GABBR1, GABRA1, GABRB3, GABRG1, GABRR2, GAL3ST3, GALNT15, GAPVD1, GAREM1, GARIN1B, GATA4, GATC, GBA1, GBP2, GBX2, GCSAM, GDAP1, GDE1, GDF11, GET1, GFAP, GFER, GFI1, GFPT1, GFRA1, GFRA2, GGPS1, GGTLC3, GHR, GHRL, GJA9, GJB7, GKAP1, GLB1L, GLIS3, GLP1R, GLUL, GLYCTK, GM2A, GNA13, GNAI2, GNAQ, GNAS, GNB5, GNE, GNG12, GNGT2, GOLGA2, GOLGA3, GOLGA7B, GOLM2, GOLPH3L, GON4L, GOSR1, GPATCH2L, GPC6, GPD2, GPHRA, GPR107, GPR132, GPR150, GPR161, GPR180, GPR55, GPR68, GPRIN2, GRAMD2B, GRIA4, GRID2, GRIK3, GRPEL1, GRSF1, GTF2A1, GTF2A2, GTF2IRD2, GTF2IRD2B, GTPBP1, GUCA1B, GVQW3, GXYLT1, H1-0, H2AZ2, HABP2, HAPSTR1, HAS3, HAVCR2, HBS1L, HCAR2, HDAC7, HDAC9, HDIP1, HEATR3, HEG1, HEMK1, HEPH, HES7, HEYL, HIF1AN, HIF3A, HINT3, HIVEP2, HIVEP3, HK1, HLA-DOB, HLA-DQA1, HLA-DQB1, HM13, HMG20A, HMGCL, HMGCLL1, HMGN2, HMGXB4, HNRNPA1L2, HNRNPA3, HNRNPK, HOXA7, HOXB3, HOXC11, HPCAL4, HPS4, HRCT1, HS3ST3B1, HSD17B14, HSF2BP, HSPA12B, HSPA5, HSPB7, HTR1A, HTR2C, HTR5A, HTRA4, HYAL1, HYCC2, IBA57, IBTK, ICAM1, ICE2, ID4, IFIT1B, IFNAR1, IFNAR2, IFNGR1, IFT22, IFT56, IFT74, IGF2BP1, IGFLR1, IKBKB, IKZF1, IKZF4, IL17RD, IL18R1, IL1A, IL1RAP, IL24, IL6R, IL7R, ILDR2, ILF3, INHBA, INO80D, INO80E, INPP4B, INPP5K, INSR, INSYN1, INSYN2A, INTS5, IPO5, IPO8, IPPK, IQCJ, IREB2, IRF4, ISLR2, ISM2, ITGA5, ITGB8, ITIH5, ITPRID1, ITPRIP, IVD, JADE1, JAK1, JAKMIP2, JPH3, JPT2, KATNAL1, KAZN, KCNA5, KCNA7, KCNAB2, KCNB1, KCNC2, KCNC4, KCND3, KCNE3, KCNG4, KCNH2, KCNH4, KCNH5, KCNIP1, KCNJ10, KCNJ12, KCNJ2, KCNK10, KCNK16, KCNK3, KCNK6, KCNMA1, KCNN3, KCNQ2, KCNQ3, KCNS1, KCTD2, KCTD21, KDM1B, KDM3B, KDR, KIAA0319L, KIAA0408, KIAA0930, KIAA1328, KIAA1671, KIAA1958, KIAA2013, KIF3B, KIF6, KITLG, KLB, KLF12, KLHL11, KLHL27, KLHL28, KLK2, KLK3, KLRF1, KLRK1, KNDC1, KPNA1, KRR1, KRT78, KRT80, KRTAP19-3, L2HGDH, LAIR1, LANCL2, LAPTM5, LARP4B, LAYN, LBP, LCOR, LCTL, LDAH, LDLRAD1, LDLRAD2, LDLRAD4, LEPR, LEPROTL1, LGALS8, LGSN, LHCGR, LIF, LILRB2, LILRB4, LIMA1, LIMD2, LIMK2, LIMS1, LIN54, LITAF, LMO4, LMX1A, LNPK, LOC389831, LOC728392, LOC730098, LONRF2, LOXHD1, LOXL2, LOXL3, LOXL4, LPAR5, LRAT, LRIG2, LRP8, LRPPRC, LRRC27, LRRC41, LRRC57, LRRC8B, LRRC8C, LRRC8D, LRRIQ3, LRRN2, LSMEM1, LTAP1, LUC7L2, LYLDT1, LYPD1, LYRM7, LYRM9, LYSMD1, LYSMD4, LZTR1, MACROD2, MAD2L2, MAF, MAFB, MAFF, MAGEB10, MAGI2, MAMLD1, MAN2A2, MAP2, MAP2K4, MAP3K12, MAP3K9, MAP4K4, MAP6D1, MAP9, MAPK1, MAPK10, MAPK8, MAPK8IP1, MAPT, MARK4, MASP1, MAVS, MBNL3, MBTPS2, MCHR2, MCIDAS, MCL1, MCPH1, MDGA1, MDM4, ME2, MECR, MED11, MED18, MED20, MED22, MED27, MEF2A, MEGF6, MESD, MEST, METAP1, METTL14, METTL16, METTL2A, METTL2B, METTL6, METTL8, MFAP4, MFSD2B, MGA, MGAT4A, MGST1, MICAL3, MID2, MIDN, MIEF1, MIEN1, MIER3, MINDY2, MIS18BP1, MITF, MKLN1, MKRN2OS, MLC1, MMAA, MOB3C, MOCS2, MOGAT2, MORN5, MPC2, MPPED1, MPZL1, MPZL3, MRO, MRPL43, MRPL45, MRPS35, MRRF, MS4A14, MSANTD3, MSMP, MSN, MTA3, MTCH1, MTCL3, MTERF1, MTERF4, MTMR1, MTMR10, MTMR3, MTNAP1, MTPAP, MTR, MTRF1L, MTUS1, MUC15, MUC21, MXD1, MYADML2, MYCBP, MYCL, MYL6B, MYLK3, MYLK4, MYO10, MYO1C, MYO1H, MYO5C, MYOCD, MYSM1, MZT1, NAA15, NAA25, NAA50, NALF2, NANP, NAPEPLD, NARS1, NAV3, NBEA, NBPF11, NBPF20, NCALD, NCAM1, NCAPD2, NCAPG2, NCAPH, NCK1, NCOA3, NCOR1, NDFIP1, NDRG2, NDST3, NDUFC2, NDUFC2-KCTD14, NECTIN1, NECTIN3, NEIL2, NEK2, NEO1, NEURL3, NF2, NFAT5, NFATC2IP, NFATC3, NFATC4, NFKBIL1, NGB, NHLH1, NIN, NIPAL4, NIPSNAP3B, NKAIN2, NKIRAS1, NKIRAS2, NKRF, NLGN1, NLGN4Y, NLN, NME6, NMT2, NOAZFP, NOL12, NOL9, NOP9, NOVA1, NOX4, NOXRED1, NPAS1, NPHS1, NPPC, NPR3, NR2C1, NR2E3, NRG1, NRG4, NSD2, NSL1, NSMCE3, NSMCE4A, NSUN4, NT5C1B, NT5C1B-RDH14, NT5C3A, NTNG1, NUAK1, NUBPL, NUCKS1, NUDCD2, NUMA1, NUTF2, NXPH1, NYAP2, OAS2, OAS3, OCM2, ODF2L, OGA, OGFOD3, OGG1, OPA1, OPA3, OPCML, OPRK1, OR13A1, OR2F1, OR2T10, ORAI2, ORC4, ORMDL1, ORMDL2, OS9, OSBPL6, OSBPL8, OSBPL9, OSER1, OTUD6B, OTUD7A, OTUD7B, OXGR1, OXNAD1, P2RY8, PABPC1L2A, PABPC1L2B, PABPN1, PABPN1L, PACRGL, PACSIN3, PADI2, PAFAH2, PAK1IP1, PAK3, PALM, PALM2AKAP2, PAPOLG, PAQR7, PARM1, PARP11, PARP16, PARP8, PARPBP, PARVA, PARVB, PATE1, PAX5, PAX8, PCARE, PCBD2, PCDH11X, PCDH11Y, PCDHGA11, PCMTD1, PDCD2, PDCD6, PDE1C, PDE3A, PDE4D, PDE5A, PDPK1, PDXDC1, PEAK1, PECAM1, PEG10, PEX11A, PEX26, PFKFB2, PFKFB4, PFKM, PGAP1, PGAP3, PGBDF, PGK1, PGM3, PGR, PHACTR1, PHAX, PHC3, PHETA2, PHF13, PHF24, PHKA2, PHKG1, PHYHIPL, PID1, PIGF, PIK3C2A, PIK3R3, PINX1, PIP4K2A, PJA2, PKDCC, PLAAT2, PLAAT5, PLCXD2, PLEKHA2, PLEKHM3, PLET1, PLG, PLN, PLPPR1, PLS1, PLS3, PLXNA1, PLXNA2, PLXNB2, PML, PMS2, PNPLA5, PNPO, PODXL, POGLUT3, POLB, POLD2, POLD4, POLK, POLR2J, POLR3H, PON2, POPDC1, POTEF, PPA2, PPARA, PPDPFL, PPIL4, PPIL6, PPIP5K2, PPM1A, PPM1B, PPM1F, PPP1R2, PPP2R3A, PPP2R5D, PPP2R5E, PPP3CB, PPP6C, PRCD, PRDM15, PRDM16, PRDM7, PRDX6, PRELP, PREX2, PRKCB, PRKG2, PRKN, PRKRA, PRLR, PRMT3, PRNP, PRPF38A, PRPF4, PRPS1, PRR13, PRR3, PRSS23, PRSS38, PRUNE1, PRUNE2, PSAP, PSD3, PSG1, PSG7, PSG8, PSMB2, PSMB5, PSMF1, PSMG3, PSRC1, PTAFR, PTCD2, PTCHD1, PTDSS2, PTP4A2, PTPMT1, PTPN12, PTPN2, PTPN3, PTPN4, PTPN6, PTPN9, PTPRE, PTPRG, PTPRJ, PTPRQ, PTPRT, PYGO1, QNG1, QSOX1, RAB11A, RAB11FIP1, RAB15, RAB17, RAB1B, RAB21, RAB27A, RAB36, RAB3C, RAB6C, RAB6D, RABL2B, RAD51AP1, RALGPS2, RANBP17, RAP1GAP, RAPGEF3, RASA4, RASL12, RASSF5, RBFOX1, RBFOX2, RBM14-RBM4, RBM17, RBM4, RBM48, RBM8A, RBMX, RBP1, RCAN2, RCAN3, RCCD1, RCN2, RCOR3, RECQL5, REEP1, RELT, RERG, RFC5, RFNG, RGPD1, RGS5, RGS6, RGS8, RIC3, RIC8B, RIDA, RIMKLA, RIMS2, RINL, RIT1, RNASE13, RNASE7, RNASEL, RNF114, RNF130, RNF135, RNF166, RNF168, RNF169, RNF170, RNF185, RNF217, RNF220, RNF24, RNF4, RNFT2, RNMT, RPA1, RPAP2, RPAP3, RPF2, RPGRIP1L, RPH3A, RPL10, RPL13A, RPL17-C18orf32, RPL27A, RPP14, RPRD1B, RPRM, RPS29, RPS6KA5, RPS6KL1, RRAGA, RRAGC, RSBN1, RSKR, RSPO1, RSPO2, RSPO3, RSPRY1, RSU1, RTF1, RTKN2, RUBCNL, RUFY3, RUNDC3A, RWDD2A, RXFP1, SAMD10, SAMD14, SAMD4A, SAMD8, SAR1A, SARDH, SBK1, SBNO1, SBSPON, SC5D, SCAI, SCAMP4, SCIN, SCN2A, SDC1, SDE2, SEC14L1, SEC14L6, SEC23IP, SEC62, SECISBP2, SEL1L3, SELE, SELENOF, SELENOI, SEMA3E, SEMA7A, SENP5, SERF2, SERHL2, SERINC1, SERINC4, SERPINA1, SERPINB12, SERPINB5, SERTAD2, SERTM2, SESN3, SESTD1, SETBP1, SETD6, SETD9, SETDB2, SETX, SEZ6L, SGCZ, SGIP1, SGK3, SH2B3, SH3BP2, SH3GL2, SH3PXD2A, SH3TC2, SHB, SHBG, SHISAL1, SHLD2, SHPRH, SHTN1, SIAH3, SIKE1, SIRAL1, SIRAL2, SKA3, SKAP2, SKI, SKP2, SLA, SLAMF8, SLC10A6, SLC10A7, SLC12A5, SLC12A6, SLC16A7, SLC17A5, SLC17A9, SLC1A2, SLC22A5, SLC22A9, SLC24A1, SLC26A7, SLC26A9, SLC27A5, SLC28A1, SLC30A2, SLC30A3, SLC30A4, SLC30A7, SLC31A1, SLC35A1, SLC35A2, SLC35A4, SLC35D1, SLC35E1, SLC35E2B, SLC35E3, SLC35F1, SLC35F5, SLC36A1, SLC39A1, SLC39A10, SLC39A14, SLC44A1, SLC46A1, SLC4A4, SLC50A1, SLC5A3, SLC66A2, SLC7A14, SLC9A2, SLC9A7, SLC9A8, SLCO2A1, SLCO3A1, SLFN14, SLIT3, SLITRK1, SLITRK6, SLK, SLX4, SMAD2, SMAD5, SMC2, SMCO2, SMIM12, SMIM15, SMPD4, SMTNL2, SMURF1, SMYD3, SMYD4, SNORC, SNTB2, SNTG1, SNX1, SNX11, SNX18, SNX24, SNX27, SNX30, SOCS3, SOD2, SP1, SPACA3, SPACA9, SPART, SPATA13, SPC24, SPCS3, SPDYE1, SPDYE11, SPDYE17, SPDYE2, SPDYE2B, SPDYE5, SPDYE6, SPIN3, SPIRE1, SPN, SPRY1, SPRY3, SPTBN4, SREK1IP1, SRGAP2, SRGAP2C, SRPRA, SRRM4, SRSF12, SRSF3, SRSF6, SRXN1, SS18L1, SS18L2, SSR3, ST3GAL1, ST6GAL1, ST6GALNAC6, ST8SIA3, STAC, STAMBP, STARD3NL, STAT3, STBD1, STEAP3, STK24, STK35, STMN4, STPG1, STRBP, STUM, STX17, STX3, SUCLG1, SUCLG2, SUGCT, SULT4A1, SUPT6H, SV2C, SWI5, SWSAP1, SYN2, SYN3, SYNPO2, SYS1, TAB1, TAF1C, TAF2, TAF4, TAF7, TAFA2, TAGLN, TAOK3, TARS2, TBC1D16, TBC1D30, TBC1D4, TBC1D5, TBCA, TBCEL, TBX1, TBX4, TCAF2, TCEAL2, TCEAL8, TCF12, TCF21, TCP11, TCTA, TDP1, TEAD1, TENM1, TESMIN, TEX261, TEX264, TFDP2, TFR2, TGFA, TGIF2, THAP6, THOC3, THSD4, THY1, TIAL1, TIAM1, TICAM2, TIGIT, TIMELESS, TIMP3, TIPIN, TJP2, TK2, TLCD3A, TLR10, TLR6, TM2D2, TM2D3, TM7SF3, TM9SF2, TMC5, TMC7, TMCO5A, TMED7-TICAM2, TMED8, TMED9, TMEM106C, TMEM115, TMEM128, TMEM14C, TMEM154, TMEM167A, TMEM179, TMEM182, TMEM183A, TMEM185B, TMEM196, TMEM200B, TMEM214, TMEM223, TMEM231, TMEM25, TMEM255A, TMEM263, TMEM268, TMEM272, TMEM38B, TMEM47, TMEM50B, TMEM63B, TMIE, TMOD1, TMOD2, TMPRSS13, TMT1A, TMT1B, TMUB1, TMX1, TNFAIP3, TNFSF15, TNKS2, TNRC6B, TNS1, TOB2, TOM1L1, TOM1L2, TOMM20, TOMM34, TOMM40L, TOMM6, TOP3A, TOR2A, TOX4, TP53I11, TP63, TPD52L2, TPD52L3, TPM1, TPRA1, TPRG1, TPRN, TRABD, TRAF1, TRAF2, TRAPPC13, TRAPPC14, TREM1, TRERF1, TRHDE, TRIM13, TRIM14, TRIM35, TRIM63, TRIM65, TRIM68, TRIM71, TRIM9, TRIP11, TRIQK, TRPC1, TRPC6, TRPS1, TRPV3, TSHZ2, TSLP, TSNARE1, TSPAN17, TSPAN18, TSPAN2, TSPOAP1, TSPYL6, TSR1, TSTD3P, TTC14, TTC23, TTC23L, TTC34, TTC39C, TTC9, TTLL12, TTPAL, TUBA4B, TULP4, TUT7, TVP23B, TWNK, TXNDC12, TXNRD2, UBE2D3, UBE2F, UBE2H, UBE2I, UBE2L6, UBE2W, UBIAD1, UBN2, UBXN4, UGGT1, UGT3A1, UGT8, UHMK1, ULBP1, ULBP3, UNC5B, UNC5C, UNC5D, UPF2, UPRT, UQCC1, UROS, USB1, USP13, USP32, USP36, USP37, USP45, USP47, USP49, USP54, USP7, USP8, UTP15, VAPB, VAT1L, VAV3, VCF2, VDAC3, VEGFA, VEPH1, VEZF1, VHL, VIPAS39, VMAC, VRTN, VSIG8, VWC2L, WDCP, WDR31, WDR33, WDR36, WDR44, WDR46, WDR48, WDR5, WDR73, WDR76, WDR89, WFDC13, WNT4, WNT5A, WNT9B, WT1, WWC1, WWC2, WWTR1, XKRX, XRCC3, XXYLT1, XYLT1, YAE1, YIPF1, YOD1, YPEL2, YTHDC1, ZBTB18, ZBTB20, ZBTB24, ZBTB34, ZBTB35, ZBTB42, ZBTB46, ZBTB7B, ZC3H12B, ZC3H4, ZCCHC10, ZCCHC17, ZDHHC24, ZDHHC3, ZDHHC5, ZDHHC8, ZFAND3, ZFP14, ZFP30, ZFP90, ZFX, ZFY, ZKSCAN1, ZMIZ1, ZMYM5, ZMYM6, ZMYND11, ZNF141, ZNF189, ZNF214, ZNF224, ZNF250, ZNF264, ZNF277, ZNF28, ZNF284, ZNF302, ZNF320, ZNF322, ZNF324B, ZNF329, ZNF33B, ZNF354C, ZNF362, ZNF365, ZNF367, ZNF395, ZNF420, ZNF436, ZNF451, ZNF460, ZNF471, ZNF490, ZNF500, ZNF507, ZNF512, ZNF518A, ZNF521, ZNF555, ZNF557, ZNF558, ZNF566, ZNF570, ZNF585B, ZNF592, ZNF597, ZNF605, ZNF626, ZNF629, ZNF652, ZNF654, ZNF66, ZNF660, ZNF699, ZNF701, ZNF704, ZNF706, ZNF709, ZNF724, ZNF726, ZNF727, ZNF738, ZNF75A, ZNF76, ZNF765, ZNF772, ZNF773, ZNF776, ZNF777, ZNF791, ZNF793, ZNF875, ZNFX1, ZNHIT3, ZSCAN29, ZSWIM4, ZSWIM7, ZWILCH, ZZEF1
Column: iovs-62-7-24_s002.xlsx-miR-221-genesymbol
Caption: suggested 7129 genes with potential binding sites in their mRNA for these seven miRNAs (**Supplemental File 2**)  Supplement 2

Paper: PMC8237107 (part 2 of 6)
